Source: Rummagene, which extracts columns of genes from supplementary tables. Genes are given as human symbols even where the study used another organism, and not in the table's order.

Genes (18): FAU PSMD1 RPS13 RPS15 RPS16 RPS17 RPS18 RPS19 RPS20 RPS21 RPS23 RPS24 RPS25 RPS26 RPS27 RPS28 RPS29 RPS5
Column: TSWJ2024-6674297.nxml-Table_3-S_N; TSWJ2024-6674297.nxml-Table_4-S_N; TSWJ2024-6674297.nxml-Table_5-S_N

Paper: PMC11272399
